Paper: PMC13634046
Gene lists read by software from the paper's tables and supplementary files (Rummagene). Names were converted to human gene symbols, whatever the organism studied; row order is not kept.

Column: v1.xml-Table_3-Gene
Genes (29): PORCN, FOXE3, PRSS56, CRYBA4, PITX2, ARHGAP35, MAP4K4, PTEN, HPS3, MECP2, NR6A1, CRYBB1, SOX2, SLC38A8, DYM, FAT1, WFS1, OCA2, TDRD7, GJA8, MED13L, CRYGC, ADAMTSL4, ARHGEF12, CHD7, CYP1B1, GJA3, SMARCA4, TLK2

Column: 41431_2026_2160_MOESM1_ESM.docx-0-Gene
Genes (187): YAP1, CNBP, SALL1, STRA6, BFSP2, FOXC1, MICU1, CRYGD, ALX1, SOX4, RAX, MAF, RARB, PIK3R1, EYA1, OCLN, SOX10, MSX2, LIM2, SMO, COL6A3, OTX2, SOX3, BFSP1, NUP188, GALT, HESX1, VPS4A, RERE, ZFHX4, VIM, GJA8, SLC38A8, FOXE3, PACS1, SIX6, PITX2, SEMA3E, CYP26A1, PAX6, MYRF, RBP4, ANK3, FZD5, EDNRB, ACTB, PXDN, ZEB2, NDUFB11, LTBP2, CHRDL1, RBM24, LRP5, CYP1B1, CRYAA, FREM1, FZD4, TMX3, MYOC, BMPR1A, CTNNB1, RAB18, NCAPG2, CREBBP, RAB3GAP2, WT1, WDR37, GJA1, AHR, CDH2, CRYBB1, TENM3, BHLHE40, SIX3, KIF17, PDGFRA, GDF3, SNX3, TMEM98, PAX2, FAT1, B3GLCT, WNT2B, CPAMD8, LONP1, FRS2, C12orf57, TSPAN12, NAA10, HMX1, FBXW11, CDON, MIP, TBC1D20, ANGPT1, BMP4, RARA, RAB3GAP1, NDP, SHH, EPHA2, SRD5A3, HCCS, MAB21L1, PQBP1, PRRX1, BRPF1, BEST1, TBX2, NHS, PDE6D, BMPR1B, CRYGC, VAX2, SLC25A24, ADAMTS18, SOX2, ATOH7, TRIM44, ALDH1A3, BMP7, SMG9, BCOR, SLC16A12, CELF1, CHD7, SOX21, MITF, CAPN15, SOX11, PTCH1, FNBP4, VAX1, PAX3, CRYBA1, ADNP, IPO13, ITPR1, ADAMTS9, VCAN, ZIC5, CRYBB2, OCRL, COL4A1, FOXL2, CHMP4B, ZNF408, ADAMTS17, MFRP, PRR12, MAB21L2, VSX2, CENPF, ADAMTS10, PIGL, CRYBB3, HMGB3, CRIM1, CDH4, SMCHD1, FRMD7, CYP27A1, KIF11, HSF4, GDF6, VRK2, EP300, DBN1, PORCN, COX7B, KIF26B, TFAP2A, ACTG1, SMOC1, SLU7, CRYAB, IGBP1, WNT7B, SIL1, SOX14, PRSS56, SALL2, FOXC2, PUF60, PITX3, FRAS1, TEK
